Paper: PMC6531294
Gene lists read by software from the paper's tables and supplementary files (Rummagene). Names were converted to human gene symbols, whatever the organism studied; row order is not kept.

Column: thnov09p2183s2.xlsx-Sheet_1_Primers-Target
Caption: Supplementary table  Click here for additional data file
Genes (18): GINS2, FBXO32, PLK1, DTL, PAICS, OGA, ASF1B, LTA4H, MAX, LTF, CCNB1, KLK2, LRRC27, PRKN, MMP7, ADI1, MYC, OGT

Column: thnov09p2183s2.xlsx-Sheet_6_RNA-seq-OSMI2_24hours
Caption: Supplementary table  Click here for additional data file
Genes (127): EXO1, ARHGEF2, PGC, TUBB2A, LPO, DTL, ZWILCH, KIF7, ATP8A1, DDIT4, NOX5, CLSPN, MTHFD1L, S100P, ZNF367, PCLAF, ST6GAL1, BCAT1, RRP12, UHRF1, PKMYT1, DPYSL4, DMGDH, E2F7, DSN1, DDIT3, COXFA4L2, EIF4EBP3, AGT, COL16A1, AHNAK2, TRIM49D2, RAD51, ENPP3, E2F2, MYC, PTPDC1, HRNR, RIN2, FAM111B, ZNF711, C2orf72, LSS, PDE2A, LTF, RMI2, KLK2, OAT, DNAH10, CNTN5, NRGN, RORC, COTL1, GALNT16, TMEM117, ERCC6L, ID1, PRTG, SVIL, AGPAT4, BRIP1, RDH10, GPRASP3, TENT5C, BHMT, PRSS1, ADAM7, SLC7A2, PCK2, ASF1B, GRK6, CHAC1, FGFR3, CLVS1, TRIB3, NIBAN1, RRM2, MCM10, CSPG5, RMI1, TMEM154, SLC6A9, ESCO2, MCM2, THBS1, GINS2, RIPOR2, BEX2, FBXO32, ZNF724, CCNE2, TMPRSS2, RUFY3, TICRR, FEN1, PRKN, ADRA1A, CDC25A, GPD1, GINS1, PAQR4, RUNX2, SYT4, KLK3, ORC1, BEST1, HRK, DMBX1, CTXN1, ACTRT3, NEBL, GRPR, WDR76, CITED4, ADAMTS17, SERPINA3, GTPBP2, CD55, CDC6, HELLS, RAD54L, S1PR3, FGF21, SLC7A11, MMP7, RAB39B, MCM4
